Paper: PMC5733868
Source: Rummagene, which extracts columns of genes from supplementary tables. Genes are given as human symbols even where the study used another organism, and not in the table's order.

Column: ECAM2017-5671860.nxml--DC; ECAM2017-5671860.nxml--Unnamed_4
Caption: noted as particular hub nodes according to their BC, closeness centrality, and DC scores (**Table 2**)  Top 10 nodes in the PPI network according to DC, BC, and CC scoresGeneJUNTNFNFKB1FOSIL6BCL2MAPK8CREB1NOS3IL1B
Genes (10): BCL2 CREB1 FOS IL1B IL6 JUN MAPK8 NFKB1 NOS3 TNF

Column: ECAM2017-5671860.nxml--CC
Genes (10): BCL2 CASP3 CAT CCL2 CREB1 FOS IL6 JUN NFKB1 TNF
